Source: Rummagene, which extracts columns of genes from supplementary tables. Genes are given as human symbols even where the study used another organism, and not in the table's order.

Genes (8): APOE, BDNF, C9orf72, CYP2D6, GBA1, HTT, SOD1, TREM2
Column: fphar-15-1478964.nxml-TABLE_1-Gene

Paper: PMC11695131
